Paper: PMC5711822
Gene lists read by software from the paper's tables and supplementary files (Rummagene). Names were converted to human gene symbols, whatever the organism studied; row order is not kept.

Column: fphys-08-00919.nxml--Gene
Caption: down-regulated the expression of lipogenic genes at mRNA and protein levels (Figures 7A–E, Table **4**)  Effects of quercetin (QCT) supplementation on hepatic expression of lipogenic-lipolytic genes in heat stressed Celi cellsACCαACLYFASNSCD-1SREBP-2SCAPLPLATGLLIPC
Genes (10): ACLY, CD36, FASN, INSIG2, LIPC, LPL, MMP12, PNPLA2, SCAP, SREBF2

Column: fphys-08-00919.nxml--Parameters3
Genes (7): ACLY, FASN, LIPC, LPL, PNPLA2, SCAP, SREBF2
